Source: Rummagene, which extracts columns of genes from supplementary tables. Genes are given as human symbols even where the study used another organism, and not in the table's order.

Genes (198): A2M, ACIN1, ACTN3, ACTR3, AHCY, AKAP17A, ALDOA, ALOX12B, ALYREF, ANXA5, ARG1, ARHGEF2, ATP5F1A, ATP5F1B, ATP5MG, BCLAF1, BLMH, CCDC9, CCDC9B, CCT5, CDC40, CEP250, CFL1, CHTOP, CKAP4, CLIC1, COLGALT2, CRTC2, CSDE1, CSNK2A1, CST6, CTSD, DDX21, DDX3X, DDX5, DGCR8, DHX15, DHX9, DMKN, DOCK4, DROSHA, EEF1B2, EEF2, EIF2S1, EIF2S3, EIF4A3, ELAVL1, FAM120A, FASN, FBL, FLNC, FMR1, FXR1, FXR2, FYTTD1, G3BP1, GAPDHS, GM2A, GRIPAP1, GSDMA, H1-3, H1-5, H2BC11, H3-3B, H3C4, HNRNPA0, HNRNPA2B1, HNRNPA3, HNRNPF, HNRNPH1, HNRNPL, HNRNPM, HSP90AB1, HSPA1B, HSPB1, IDE, IGF2BP1, IGF2BP2, IMPDH2, ITFG2, JAK1, KPLCE, LARP1, LASP1, LGALS1, LGALS7, LMAN1, LMNA, LUC7L2, LUC7L3, MATR3, MOV10, MYH9, MYL6, NLRC5, NPM1, NUCLEOLIN, PABPC1, PABPC4, PABPN1, PCBP1, PCBP2, PFKFB3, PGAM5, PHB1, PKP1, POLDIP3, POLR2A, POLR2H, PRDX1, PRDX2, PRMT1, PRPF19, PRPF6, PRPF8, PRSS3, PSMA6, PSMA8, PSMB5, PSMC5, PTBP1, RALY, RAN, RBM10, RBM14, RBM15, RBM22, RBM8A, RBMX, REST, RPL10, RPL10A, RPL13, RPL17-C18orf32, RPL23, RPL24, RPL27A, RPL28, RPL29, RPL31, RPL34, RPL35A, RPL36A, RPL7, RPL7A, RPL8, RPLP0, RPS11, RPS13, RPS2, RPS24, RPS27, RPS3A, RPS4X, RPS6, RPS8, RPS9, RRBP1, RSL1D1, RTRAF, SAP18, SBSN, SCAF4, SERPINB3, SF3B2, SF3B6, SFN, SLC25A11, SLC25A3, SLTM, SNRPB, SNRPD2, SPATS2L, SPIN1, SPRR2G, SPTAN1, SPTBN1, SRSF1, SRSF3, SRSF7, STRAP, TARDBP, TASOR2, THRAP3, TPI1, TRMT10C, TXN, U2AF1, UPF3B, UQCRC1, XAB2, YBX1, YWHAZ, ZC3H13, ZC3H14, ZC3HAV1, ZNF326, ZYX
Column: Table_1.xlsx-list-Gene_Name
Caption: 205 proteins that can directly or indirectly interact with ERH protein by mass spectrometry (**Supplementary Table 1**)  Click here for additional data file

Paper: PMC9239699
